Paper: PMC8758949 (part 2 of 2)
Source: Rummagene, which extracts columns of genes from supplementary tables. Genes are given as human symbols even where the study used another organism, and not in the table's order.

Column: mmc2.xlsx-Figure_5-Unnamed_62
Caption: compared with APOE3 (Figure 3A). Leading-edge proteins for the analyzed pathways are listed in **Table S1**  Table S1. NES and leading-edge proteins of analyzed pathways
Genes (5): ABCE1, CPNE1, ICAM1, PSMD5, SKP1

Column: mmc2.xlsx-Figure_5-Unnamed_64
Caption: compared with APOE3 (Figure 3A). Leading-edge proteins for the analyzed pathways are listed in **Table S1**  Table S1. NES and leading-edge proteins of analyzed pathways
Genes (5): DHX9, HNRNPF, NONO, SRSF7, STK39

Column: mmc2.xlsx-Figure_6-Unnamed_5
Caption: compared with APOE3 (Figure 3A). Leading-edge proteins for the analyzed pathways are listed in **Table S1**  Table S1. NES and leading-edge proteins of analyzed pathways
Genes (11): ACOT7, ACSL4, ADH5, ANXA1, DKK3, ETFA, HADHA, LDLR, PDPR, SCP2, SUMF2

Column: mmc2.xlsx-Figure_6-Unnamed_6
Caption: compared with APOE3 (Figure 3A). Leading-edge proteins for the analyzed pathways are listed in **Table S1**  Table S1. NES and leading-edge proteins of analyzed pathways
Genes (15): ABCD2, ACOX1, ACSL4, ADH5, CTSA, ECI1, FAS, GCDH, GPX1, LDLR, MIF, PDPR, QKI, SCP2, SMPD1

Column: mmc2.xlsx-Figure_6-Unnamed_7
Caption: compared with APOE3 (Figure 3A). Leading-edge proteins for the analyzed pathways are listed in **Table S1**  Table S1. NES and leading-edge proteins of analyzed pathways
Genes (17): ABCD2, ACACA, ACOX1, APOD, ECH1, FAS, G6PD, GCDH, GPX1, GPX4, MIF, NFKB1, OSBP, PPT1, RACK1, RAN, SCP2

Column: mmc2.xlsx-Figure_6-Unnamed_8
Caption: compared with APOE3 (Figure 3A). Leading-edge proteins for the analyzed pathways are listed in **Table S1**  Table S1. NES and leading-edge proteins of analyzed pathways
Genes (20): ACACA, ACADM, ACOT7, ACSL1, ANXA1, APOL2, DDX20, ECH1, ETFA, FAS, GCDH, GPX1, HACD3, HADHB, IDI1, LDLR, MIF, NFKB1, OSBP, PPT1

Column: mmc2.xlsx-Figure_6-Unnamed_9
Caption: compared with APOE3 (Figure 3A). Leading-edge proteins for the analyzed pathways are listed in **Table S1**  Table S1. NES and leading-edge proteins of analyzed pathways
Genes (17): ACACA, ACADM, ACSL1, ANXA1, ARSA, CPNE1, DDX20, DEGS1, DPM1, ETFA, FDPS, GPX4, HACL2, MIF, NFKB1, PDPR, RAN

Column: mmc2.xlsx-Figure_6-Unnamed_10
Caption: compared with APOE3 (Figure 3A). Leading-edge proteins for the analyzed pathways are listed in **Table S1**  Table S1. NES and leading-edge proteins of analyzed pathways
Genes (16): ACACA, ACADM, ACLY, ACSL4, DDX20, DHCR7, ECI1, ETFB, FAS, HACD3, HADHB, RAB4A, RACK1, RAN, SCP2, TECR

Column: mmc2.xlsx-Figure_6-Unnamed_11
Caption: compared with APOE3 (Figure 3A). Leading-edge proteins for the analyzed pathways are listed in **Table S1**  Table S1. NES and leading-edge proteins of analyzed pathways
Genes (14): ACADM, ACLY, ACSL1, ARSA, DHCR7, ECH1, GCDH, HACD3, HADHB, IDI1, PRG4, PRPF19, VAC14, VAPB

Column: mmc2.xlsx-Figure_6-Unnamed_12
Caption: compared with APOE3 (Figure 3A). Leading-edge proteins for the analyzed pathways are listed in **Table S1**  Table S1. NES and leading-edge proteins of analyzed pathways
Genes (17): ABCD2, ACACA, ADH5, ANXA1, DECR1, DHCR7, DLD, ETFB, HADHB, IDI1, KPNB1, NFKB1, QKI, RACK1, RAN, SCP2, TECR

Column: mmc2.xlsx-Figure_6-Unnamed_13
Caption: compared with APOE3 (Figure 3A). Leading-edge proteins for the analyzed pathways are listed in **Table S1**  Table S1. NES and leading-edge proteins of analyzed pathways
Genes (18): ACACA, ACADM, ACOX1, ACSL3, ANXA1, DDX20, DECR1, ECH1, ECI2, EDF1, FDPS, HACD3, IDI1, RAN, SCP2, SUMF2, TECR, VAPA

Column: mmc2.xlsx-Figure_6-Unnamed_14
Caption: compared with APOE3 (Figure 3A). Leading-edge proteins for the analyzed pathways are listed in **Table S1**  Table S1. NES and leading-edge proteins of analyzed pathways
Genes (17): ACADM, ACOX1, ACSL4, APOD, CERS2, COMT, CTSA, DDX20, DHCR7, ECI1, FDPS, HACD3, HACL2, HADHA, OSBP, RACK1, TECR

Column: mmc2.xlsx-Figure_6-Unnamed_15
Caption: compared with APOE3 (Figure 3A). Leading-edge proteins for the analyzed pathways are listed in **Table S1**  Table S1. NES and leading-edge proteins of analyzed pathways
Genes (11): ACACA, ACOT7, CTSA, DHCR7, ECH1, ECI2, FDPS, HADHB, KDSR, RACK1, SCP2

Column: mmc2.xlsx-Figure_6-Unnamed_16
Caption: compared with APOE3 (Figure 3A). Leading-edge proteins for the analyzed pathways are listed in **Table S1**  Table S1. NES and leading-edge proteins of analyzed pathways
Genes (15): AACS, ACLY, ACSL1, ACSL3, ASAH1, BAX, DHCR7, ECI1, GPX4, HADHA, HEXB, MTOR, NFKB1, RAN, SCP2

Column: mmc2.xlsx-Figure_6-Unnamed_17
Caption: compared with APOE3 (Figure 3A). Leading-edge proteins for the analyzed pathways are listed in **Table S1**  Table S1. NES and leading-edge proteins of analyzed pathways
Genes (13): APOD, CSNK2B, DPM1, ESYT1, ETFA, GCDH, GPX4, HACD3, HADHB, HMGCL, KPNB1, QKI, SCP2

Column: mmc2.xlsx-Figure_6-Unnamed_18
Caption: compared with APOE3 (Figure 3A). Leading-edge proteins for the analyzed pathways are listed in **Table S1**  Table S1. NES and leading-edge proteins of analyzed pathways
Genes (10): ACOX1, ACSL4, AGK, ARSA, DHCR7, HACD3, HEXB, IVD, KPNB1, MTOR

Column: mmc2.xlsx-Figure_6-Unnamed_19
Caption: compared with APOE3 (Figure 3A). Leading-edge proteins for the analyzed pathways are listed in **Table S1**  Table S1. NES and leading-edge proteins of analyzed pathways
Genes (10): ACACA, ACADM, ACSL3, ACSL4, HACL2, IVD, PPT1, PRG4, RACK1, SGPL1

Column: mmc2.xlsx-Figure_6-Unnamed_20
Caption: compared with APOE3 (Figure 3A). Leading-edge proteins for the analyzed pathways are listed in **Table S1**  Table S1. NES and leading-edge proteins of analyzed pathways
Genes (11): ACACA, ADH5, DHCR7, EBP, ESYT2, ETFB, HACD3, IVD, KPNB1, VAPA, VAPB

Column: mmc2.xlsx-Figure_6-Unnamed_21
Caption: compared with APOE3 (Figure 3A). Leading-edge proteins for the analyzed pathways are listed in **Table S1**  Table S1. NES and leading-edge proteins of analyzed pathways
Genes (9): ABCA1, ACACA, DDX20, HACL2, HADHB, HEXA, IDI1, PDP1, SMPD1

Column: mmc2.xlsx-Figure_6-Unnamed_23
Caption: compared with APOE3 (Figure 3A). Leading-edge proteins for the analyzed pathways are listed in **Table S1**  Table S1. NES and leading-edge proteins of analyzed pathways
Genes (5): ACSL3, CARM1, FDPS, MYO5A, TECR

Column: mmc2.xlsx-Figure_6-Unnamed_25
Caption: compared with APOE3 (Figure 3A). Leading-edge proteins for the analyzed pathways are listed in **Table S1**  Table S1. NES and leading-edge proteins of analyzed pathways
Genes (5): EBP, ECI2, RAN, TECR, TXNRD1

Column: mmc2.xlsx-Figure_6-Unnamed_27
Caption: compared with APOE3 (Figure 3A). Leading-edge proteins for the analyzed pathways are listed in **Table S1**  Table S1. NES and leading-edge proteins of analyzed pathways
Genes (5): ECI1, KDSR, LACTB, NSDHL, SCP2

Column: mmc2.xlsx-Figure_6-Unnamed_31
Caption: compared with APOE3 (Figure 3A). Leading-edge proteins for the analyzed pathways are listed in **Table S1**  Table S1. NES and leading-edge proteins of analyzed pathways
Genes (5): ACSF2, ACSL3, ACSL4, HEXB, PDPR

Column: mmc2.xlsx-Protein-EntrezID-Unnamed_0
Caption: compared with APOE3 (Figure 3A). Leading-edge proteins for the analyzed pathways are listed in **Table S1**  Table S1. NES and leading-edge proteins of analyzed pathways
Genes (1715): AACS, AAGAB, AAK1, AAMDC, AAMP, AASS, ABCA1, ABCC4, ABCD2, ABCD3, ABCE1, ABCF1, ABCF2, ABCF3, ABI2, ABR, ACACA, ACAD9, ACADM, ACAP2, ACAT1, ACBD3, ACLY, ACOT7, ACOT9, ACOX1, ACSF2, ACSL1, ACSL3, ACSL4, ACSL6, ACSS2, ACTB, ACTC1, ACTG1, ACTN1, ACTN2, ACTN4, ADAR, ADD1, ADH5, ADK, ADPGK, AFAP1, AFMID, AGK, AGL, AGPS, AGTRAP, AHCTF1, AHCY, AHSA1, AIDA, AIFM1, AIMP1, AIMP2, AIP, AKAP8, AKNA, AKT1, AKT2, ALCAM, ALDH18A1, ALDH2, ALDOA, ALDOC, ALG1, ALG2, ALG5, ALYREF, AMOT, AMPD2, ANK2, ANO10, ANXA1, ANXA11, ANXA2, ANXA3, ANXA4, ANXA6, ANXA7, AP1B1, AP1G1, AP1M1, AP1S1, AP2A1, AP2A2, AP2B1, AP2M1, AP2S1, AP3B1, AP3D1, AP3M1, AP3S1, APBA2, APEH, APEX1, API5, APMAP, APOBEC3H, APOD, APOL2, APOO, AQR, ARCN1, ARF1, ARF4, ARF5, ARF6, ARFGEF1, ARFGEF2, ARL1, ARL2, ARL3, ARL6IP5, ARL8B, ARPC2, ARPC3, ARPC4, ARPC5, ARSA, ARSB, ASAH1, ASCC2, ASCC3, ASNS, ASPG, ASPH, ASPM, ATAD1, ATE1, ATG3, ATP5MG, ATP5PD, ATP5PF, ATP5PO, ATP6V0A1, ATP6V1D, ATP6V1F, ATRX, ATXN10, ATXN2, AZGP1, B3GALT4, BACC1, BAG2, BAG3, BAG5, BAG6, BANF1, BASP1, BAX, BAZ1B, BCAP29, BCAP31, BCAR1, BCAS2, BCAS3, BCAT1, BCAT2, BCR, BICD2, BIN1, BIN3, BIRC6, BLM, BLMH, BLVRB, BMS1, BNIP1, BOLA2, BOP1, BPTF, BRAT1, BRCC3, BRD2, BRD4, BROX, BSDC1, BTAF1, BTF3, BUB3, BUD31, BZW1, BZW2, C1QBP, C6orf58, CABP7, CALD1, CALM3, CALR, CALU, CAND1, CAP1, CAP2, CAPG, CAPZB, CARF, CARM1, CASC3, CAV1, CAV2, CBS, CBX1, CBX3, CBX5, CCAR1, CCAR2, CCDC6, CCDC9, CCN6, CCNT1, CCS, CCT6A, CD109, CD151, CD276, CD44, CD47, CD63, CD82, CD9, CD99, CDC16, CDC37, CDC42, CDC42BPA, CDC42BPB, CDC42EP4, CDC5L, CDC73, CDH11, CDIPT, CDK13, CDK4, CDK5, CDK6, CDK9, CDO1, CDS2, CDSN, CDV3, CEBPZ, CELF1, CENPF, CENPU, CENPV, CERS2, CETN2, CETN3, CFDP1, CGNL1, CHAF1A, CHD1, CHD3, CHD4, CHD7, CHERP, CHID1, CHMP7, CHP1, CHTOP, CIAO1, CIAO2B, CIP2A, CIRBP, CISD2, CKAP4, CKAP5, CLCC1, CLIC1, CLIC4, CLINT1, CLIP1, CLIP2, CLPB, CLPP, CLPX, CMBL, CMC1, CMC2, CMTR1, CNDP2, CNN1, CNN2, CNN3, CNOT1, CNOT7, CNOT9, CNPY2, CNPY3, CNPY4, COG2, COG3, COG4, COG7, COMT, COPA, COPB1, COPB2, COPE, COPG1, COPG2, COPS4, COPS5, COPS6, COPS7A, COPZ1, COTL1, COX5A, COX5B, CPNE1, CPNE3, CPNE7, CPSF1, CPSF3, CPSF6, CPSF7, CPT2, CREB1, CRIM1, CRIP2, CRK, CRKL, CROCC, CRTAP, CSDE1, CSE1L, CSK, CSN2, CSN3, CSNK2B, CSPG4, CSRP1, CSRP2, CSTF1, CSTF2, CSTF3, CTBP1, CTBP2, CTSA, CUL1, CUL2, CUL3, CUL4A, CUL4B, CUL5, CUTA, CWC22, CYB5B, CZIB, DAB2, DAD1, DAPK3, DBNL, DBR1, DCAF7, DCAKD, DCD, DCPH1, DCTD, DCTN1, DCTN2, DCTN3, DCTN6, DDAH1, DDAH2, DDB1, DDI2, DDOST, DDX1, DDX10, DDX17, DDX18, DDX20, DDX21, DDX23, DDX24, DDX27, DDX3X, DDX3Y, DDX4, DDX41, DDX42, DDX46, DDX47, DDX5, DDX50, DDX54, DDX56, DDX6, DECR1, DEGS1, DEK, DENR, DFFA, DGKA, DHCR7, DHRS7, DHX15, DHX29, DHX30, DHX36, DHX38, DHX9, DIDO1, DIS3, DKC1, DKK3, DLD, DLG1, DLG3, DNM1L, DNM2, DNMBP, DNMT1, DNPEP, DOCK7, DOHH, DPH5, DPM1, DPP3, DPP7, DPP9, DPY30, DRG1, DRG2, DSC1, DSC2, DSG1, DSG2, DTD1, DTX3L, DUS3L, DUT, DVL2, DYSF, EBNA1BP2, EBP, ECE1, ECH1, ECI1, ECI2, ECM1, ECSIT, ECT2, EDC3, EDC4, EDF1, EDIL3, EEA1, EEF1A1, EEF1B2, EEF1D, EEF1G, EEF2, EFHD1, EFHD2, EFNB2, EHD1, EHD2, EHD3, EHD4, EIF1, EIF2A, EIF3A, EIF3B, EIF3C, EIF3D, EIF3E, EIF3F, EIF3G, EIF3H, EIF3I, EIF3J, EIF3K, EIF3L, EIF3M, ELAVL1, ELMO2, ELOA, ELOB, ELOC, ELP1, ELP2, EMC1, EMC2, EMC7, EMC8, EMD, EMG1, EMSY, ENAH, ENSA, EPHA2, EPHB2, EPN1, EPPK1, EPS15, ERAP1, ERBIN, ERCC5, ERH, ERMP1, ERO1A, ERP29, ERP44, ESF1, ESYT1, ESYT2, ETFA, ETFB, EVPL, EWSR1, EXOC2, EXOC3, EXOC4, EXOC5, EXOC7, EXOC8, EXTL2, FABP5, FADS2, FAF2, FAHD1, FAM3C, FAS, FBN1, FBXO2, FBXO22, FBXO6, FBXW7, FDPS, FEN1, FHL1, FKBP2, FKBP3, FKBP4, FKBP5, FKBP7, FKBP8, FKBP9, FLII, FLNA, FLNB, FLNC, FLOT1, FLOT2, FMR1, FN1, FNBP1, FNTA, FSCN1, FSIP2, FSTL1, FTO, FUBP1, FUBP3, FUS, FXN, FXR1, FXR2, FYCO1, G3BP1, G3BP2, G6PD, GAA, GAK, GALK1, GALNS, GANAB, GAR1, GATB, GBF1, GBP1, GCC2, GCDH, GCN1, GCSH, GFM1, GFPT1, GFPT2, GGCT, GGH, GINS3, GIPC1, GIT1, GLE1, GLI2, GLIPR2, GLMN, GLOD4, GLRX3, GMFB, GMPPA, GMPPB, GMPR2, GNA11, GNA13, GNAI1, GNAI2, GNAI3, GNAO1, GNAQ, GNAS, GNL1, GNL3, GNPNAT1, GNS, GOLM1, GOLM2, GOPC, GPD2, GPKOW, GPX1, GPX4, GPX8, GRB2, GRHPR, GRSF1, GSDME, GSK3B, GSPT2, GSTK1, GSTM2, GSTM3, GSTO1, GTF2I, GTPBP4, GYS1, H1-0, H1-10, H2AC25, H2AJ, H2AZ2, HACD3, HACL2, HADHA, HADHB, HAGH, HAX1, HBS1L, HCFC1, HDAC1, HDAC2, HDAC3, HDAC7, HDDC2, HDGF, HDHD5, HEBP1, HEBP2, HELLS, HERC4, HEXA, HEXB, HGS, HIBCH, HINT1, HINT2, HIP1, HK1, HK2, HK3, HKDC1, HM13, HMGA1, HMGA2, HMGB1, HMGB2, HMGCL, HMGN1, HMGN2, HMGN3, HMOX1, HMOX2, HNRNPC, HNRNPD, HNRNPF, HNRNPK, HNRNPL, HNRNPM, HNRNPR, HNRNPU, HOOK3, HPCA, HPRT1, HSBP1, HSD17B10, HSDL1, HSDL2, HSPA9, HSPB1, HTRA1, HUWE1, HYOU1, HYPK, IAH1, ICAM1, IDE, IDH3A, IDH3B, IDH3G, IDI1, IFT25, IGBP1, IGF2R, IKBIP, ILF2, ILF3, ILK, IMPA1, INF2, IPO11, IPO4, IPO5, IPO7, IPO9, IRF3, IRGQ, ISCU, ISG15, IST1, ISYNA1, ITGAL, ITSN1, IVD, IVNS1ABP, JAGN1, JAK1, JCAD, KANK2, KAT7, KAT8, KCNH5, KCTD4, KDM5B, KDSR, KHSRP, KIAA1217, KIF11, KIF1A, KIF1B, KIF2A, KIF5A, KIF5B, KIF5C, KIFAP3, KLC1, KLC2, KNSTRN, KPNB1, KRI1, KRR1, KTN1, KYAT3, L1CAM, LACRT, LACTB, LAGE3, LAMA2, LAMB1, LAMC1, LAMP1, LAMP2, LARP1, LARP7, LAS1L, LASP1, LDAH, LDHA, LDHB, LDLR, LEMD2, LETM1, LIMA1, LIMD2, LIMS1, LIN7C, LMAN1, LMAN2, LMCD1, LMNA, LMNB1, LMNB2, LMO7, LPP, LRIG1, LRP1, LRWD1, LSG1, LSM12, LSM2, LSM4, LSM8, LTV1, LUC7L, LUZP1, LYAR, LZIC, MACF1, MAGI1, MAGOHB, MAGT1, MAK16, MANBA, MANF, MAP1A, MAP1B, MAP2, MAP4, MAPK3, MAT2B, MATR3, MBOAT7, MCAM, MCCC1, MCFD2, MCM3, MCM5, MCM6, MCM7, MCTS1, MCU, MDN1, MEAK7, MECP2, MED16, MED23, MESD, MEST, MFAP1, MFGE8, MFN2, MGAT1, MGST3, MIF, MIPEP, MKRN2, MLEC, MLH1, MMGT1, MMP14, MOB1A, MOGS, MOV10, MPDZ, MPHOSPH10, MPI, MPRIP, MRC2, MRE11, MRI1, MRM3, MRTO4, MSH2, MSH6, MSI2, MT-CO2, MT-CYB, MTA1, MTA2, MTAP, MTCH2, MTDH, MTOR, MTPAP, MTPN, MTREX, MTX1, MTX2, MUC16, MUC19, MVP, MXRA7, MYCBP, MYD88, MYDGF, MYEF2, MYG1, MYH10, MYH11, MYH14, MYH9, MYL6, MYL6B, MYL9, MYLK, MYO1B, MYO1C, MYO1D, MYO1E, MYO5A, MYO6, MYO9B, MYOF, NAA10, NAA15, NAA25, NAA50, NAF1, NAGK, NAMPT, NASP, NAT10, NAT14, NAV1, NBAS, NCALD, NCAM1, NCBP1, NCBP2, NCKAP1, NCLN, NCOA5, NDC80, NDRG1, NDRG3, NDUFAF1, NEFL, NEFM, NEK9, NELFB, NEMF, NENF, NEXN, NFKB1, NFU1, NIBAN1, NIPBL, NIT2, NMD3, NME1, NME2, NMT1, NNMT, NOC2L, NOC3L, NOL10, NOL11, NOL6, NOL9, NOLC1, NOMO1, NONO, NOP14, NOP16, NOP2, NOP56, NOP58, NPC1, NPC2, NPLOC4, NPM1, NPTN, NRBP1, NRCAM, NRDC, NRP2, NSA2, NSDHL, NSF, NSUN2, NT5C3A, NTM, NUCB1, NUCB2, NUCKS1, NUDC, NUDT16L1, NUDT21, NUDT4, NUDT5, NUDT9, NUFIP2, NUMA1, NUMBL, NUP37, NUP43, NUP50, NUP54, NUP58, NUP62, NUP88, NUP93, NUP98, NUTF2, NXF1, NXN, OAT, OGA, OGFR, OGT, OLA1, OPA1, OPTN, OSBP, OSGEP, OSTC, OSTF1, OTUB1, OXA1L, OXR1, OXSR1, P3H1, P3H3, P3H4, P4HA1, P4HA2, P4HB, PA2G4, PABPC1, PABPC3, PABPC4, PABPN1, PACS1, PAF1, PAFAH1B1, PAIP1, PAK1, PAK2, PAK4, PALLD, PALM2AKAP2, PARK7, PARP1, PARP4, PARVA, PATL1, PAWR, PBDC1, PBK, PCBP1, PCBP2, PCBP4, PCCA, PCID2, PCM1, PCNA, PCNP, PDCD11, PDCD4, PDCD5, PDCD6, PDE12, PDE6D, PDIA3, PDIA4, PDIA5, PDIA6, PDP1, PDPR, PDS5A, PDS5B, PDXK, PEA15, PEBP1, PEF1, PEG10, PELO, PELP1, PEPD, PEX14, PEX19, PFDN1, PFDN2, PFDN4, PFDN5, PFDN6, PGAM1, PGAM5, PGK1, PGM1, PGM2, PGM3, PGP, PGS1, PHB1, PHB2, PHF6, PHGDH, PHIP, PHPT1, PIGK, PIGR, PIGS, PIN1, PIN4, PKHD1, PLCD1, PLCG1, PLD3, PLEC, PLIN3, PLOD1, PLOD2, PLOD3, PLRG1, PML, PMM1, PMM2, PMPCB, PNO1, PNPT1, POF1B, POLR1C, POLR1D, POLR1E, POLR2A, POLR2B, POLR2C, PON2, PPCS, PPIB, PPIC, PPID, PPIF, PPIG, PPIL1, PPIL4, PPM1B, PPM1F, PPM1G, PPME1, PPP1CA, PPP1CB, PPP1R12A, PPP1R2, PPP1R3A, PPP2R1A, PPP4R1, PPP5C, PPP6R1, PPP6R3, PPT1, PQBP1, PRDX2, PRDX3, PRDX4, PRDX5, PRDX6, PREB, PREP, PRG4, PRKAG2, PRKDC, PRKRA, PRMT1, PRPF19, PRPF3, PRPF31, PRPS1, PRPS2, PRRC1, PSIP1, PSMD1, PSMD2, PSMD3, PSMD4, PSMD5, PSMD6, PSMD7, PSMD8, PSMD9, PSME1, PSME2, PSME3, PSMF1, PSMG2, PSPC1, PTBP1, PTCD3, PTGES2, PTGFRN, PTGR1, PTGR3, PTH2, PTK2, PTK7, PTMA, PTMS, PTPA, PTPN2, PTPRB, PTPRK, PTX3, PUF60, PUM1, PUM3, PWP1, PWP2, PXDN, PYCR2, PYGB, PYGL, PYM1, QDPR, QKI, RAB10, RAB13, RAB14, RAB18, RAB1A, RAB1B, RAB21, RAB23, RAB2A, RAB32, RAB34, RAB35, RAB4A, RAB5A, RAB5B, RAB5C, RAB6A, RAB6B, RAB6D, RAB7A, RAB8A, RAB8B, RAC1, RAC2, RACK1, RAD50, RAI14, RALA, RALB, RALY, RAN, RAP1A, RAP1B, RAP1GDS1, RAP2C, RASA1, RBBP4, RBBP6, RBBP7, RBM10, RBM12, RBM14, RBM15, RBM17, RBM22, RBM25, RBM28, RBM3, RBM34, RBM39, RBM4, RBM4B, RBM8A, RBMX, RBP2, RBX1, RCC1, RCC2, RCN1, RCN2, RCN3, RDH11, RDH13, RDH14, REEP5, RELCH, REPS1, RER1, RFC1, RFC5, RFTN1, RGPD3, RGS11, RHEB, RHOA, RHOC, RHOG, RHOT2, RIC8A, RIF1, RIOK1, RIOK2, RIPK1, RMDN3, RNPS1, RO60, ROCK1, ROCK2, ROR2, RP2, RPAP3, RPF2, RPL14, RPN1, RPN2, RRAGA, RRAGC, RRAS, RRAS2, RRBP1, RRM1, RRP1, RRP12, RRP15, RRP1B, RRS1, RSF1, RSU1, RTCB, RTF1, RTF2, RTN1, RTN4, RTRAF, RUFY1, RUFY3, RUNX1, S100A6, SACM1L, SACS, SAE1, SAFB, SAFB2, SAMM50, SAP18, SAR1A, SARNP, SART3, SBDS, SBSN, SCAF8, SCFD1, SCFD2, SCO2, SCP2, SCRIB, SCRN1, SCYL1, SCYL2, SDC2, SDF2, SDHA, SDHB, SEC13, SEC62, SEC63, SELENOM, SELENON, SERPINE1, SET, SETD3, SF3A1, SF3A2, SF3A3, SF3B1, SF3B2, SF3B3, SF3B4, SF3B5, SFPQ, SFXN1, SFXN3, SGPL1, SGTA, SHC1, SIAE, SIPA1, SKIC2, SKIC3, SKIC8, SKP1, SLC1A4, SLC30A7, SLC30A9, SLIRP, SLK, SLTM, SMARCB1, SMC1A, SMC2, SMC3, SMG1, SMNDC1, SMPD1, SMU1, SND1, SNRPA, SNRPD1, SNRPD2, SNRPD3, SNTB2, SNW1, SNX1, SNX17, SNX18, SNX2, SNX27, SNX3, SNX5, SNX6, SNX8, SNX9, SOAT1, SON, SORBS3, SOX2, SOX3, SP100, SPAG1, SPAG7, SPAG9, SPART, SPCS1, SPCS2, SPCS3, SPECC1L, SPG21, SPTBN1, SQOR, SRA1, SREK1, SRP14, SRP19, SRP54, SRP68, SRP72, SRPK1, SRPK2, SRPRA, SRPRB, SRRM1, SRRM2, SRRT, SRSF1, SRSF2, SRSF3, SRSF4, SRSF5, SRSF6, SRSF7, SRSF9, SSBP1, SSRP1, STAG2, STAM, STAM2, STAT1, STAT2, STAT3, STAU1, STAU2, STIM1, STIP1, STK10, STK24, STK26, STK3, STK39, STK4, STMN1, STMN2, STOM, STRAP, STRBP, STRN3, STRN4, STT3A, STT3B, STUB1, STX12, STX18, STX3, STX4, STX5, STX7, STX8, SUGP2, SUMF2, SUMO2, SUMO3, SUN1, SUN2, SUPT5H, SUPT6H, SURF4, SURF6, SV2A, SVIL, SYAP1, SYK, SYMPK, SYNC, SYNE1, SYNE2, SYPL1, SZRD1, TAF15, TAMM41, TAOK1, TAP1, TBCA, TBCB, TBCC, TBCD, TBCE, TBK1, TBL2, TBL3, TCEA1, TCF20, TCF25, TECR, TES, TEX10, TFAM, TFCP2, TFG, TFRC, TGM2, TGM3, THOC1, THOC2, THOC3, THOC5, THOC6, THOP1, THY1, THYN1, TIA1, TIAL1, TIGAR, TIMM13, TIMM44, TIMM50, TIPRL, TKFC, TKT, TLN1, TLN2, TMED1, TMED2, TMED3, TMED4, TMED5, TMED7, TMED9, TMF1, TMOD3, TMTC3, TMX1, TMX2, TMX3, TNPO1, TNPO3, TOM1, TOMM22, TOMM40, TOP1, TOP2A, TOP2B, TOR1A, TOR1B, TPD52L2, TPM1, TPM3, TPM4, TPP1, TPP2, TPR, TPT1, TRA2A, TRA2B, TRAF6, TRAM1, TRAM2, TRAP1, TRAPPC14, TRIM2, TRIM28, TRIM7, TRIOBP, TRIP10, TRIP12, TRIP6, TRIR, TRMT1, TRMT5, TRPC7, TRRAP, TSC1, TSC2, TSFM, TSN, TSNAX, TSPO, TSR1, TTC1, TTI1, TTK, TTYH3, TUFM, TWF1, TWF2, TXLNA, TXNL1, TXNRD1, TXNRD2, TYRP1, U2AF1, U2AF2, U2SURP, UACA, UAP1, UBA1, UBA3, UBA5, UBA6, UBAC2, UBAP2, UBE2H, UBE2K, UBE2M, UBE2N, UBE2O, UBE3A, UBE4A, UBE4B, UBFD1, UBQLN2, UBR4, UBTF, UBXN1, UBXN4, UBXN7, UCHL1, UCHL3, UCHL5, UCK2, UFD1, UFL1, UFM1, UGDH, UMPS, UPF1, UPF2, UQCRB, UQCRC1, UQCRC2, UQCRQ, USO1, USP9X, UTP15, UTP20, UTP3, UTP4, UXS1, VAC14, VAMP3, VAMP7, VAPA, VAPB, VASP, VAT1, VAV2, VBP1, VDAC1, VDAC2, VDAC3, VMP1, VPS16, VPS18, VPS25, VPS28, VPS29, VPS35, VPS45, VPS4A, VPS4B, VPS52, VSX2, VTA1, VTI1A, VTI1B, WBP11, WDFY1, WDR1, WDR12, WDR18, WDR3, WDR36, WDR4, WDR43, WDR44, WDR75, WDR77, WDR82, WFS1, WLS, WNK1, XAB2, XPO1, XPO7, XPOT, XRCC5, XRCC6, XRN2, YAP1, YIF1A, YKT6, YLPM1, ZC3H4, ZFR, ZMPSTE24, ZMYM4, ZPR1, ZW10, ZYX
